Paper: PMC6401047
Source: Rummagene, which extracts columns of genes from supplementary tables. Genes are given as human symbols even where the study used another organism, and not in the table's order.

Column: 41598_2019_Article_39991.nxml--Dimension
Caption: analysis: seven for the NH group and four for the CI group (see Table **4**)  Variance accounted for by each dimension of the MCA analysis and eigenvalues for both CI and NH childrenCID1D2D3D4D5D6D7D8D9D10unaccounted
Genes (7): DIO2, CENPX, ACKR2, MAB21L3, UBA7, DIO3, NDUFB6
